Paper: PMC8453543
Source: Rummagene, which extracts columns of genes from supplementary tables. Genes are given as human symbols even where the study used another organism, and not in the table's order.

Column: BJD-185-585-s002.xlsx-Sheet1_2-SYMBOL2; BJD-185-585-s002.xlsx-Sheet1_2-ENSEMBL
Caption: increased expression of most of the top‐50 upregulated MAD3‐PSO genes (Figure 4a and Table **S2**)  Table S2 Regulation of the top‐50 upregulated MAD3‐PSO genes by interleukin‐17 family cytokines  Click here for additional data file
Genes (48): ZC3H12A PI3 KLK13 S100A7A CHI3L2 VNN1 OAS1 CXCL8 ADAMDEC1 KLK6 ATP12A AKR1B10 GZMB CLEC7A OAS2 SERPINB3 KYNU PRSS27 XDH CCL20 IL36G SERPINB13 RHCG KRT16 OASL SERPINB4 GDA LTF GPR15LG S100A9 LCE3D EPSTI1 HERC6 S100A12 TCN1 HYAL4 MMP12 IGFL1 DEFB4A HPSE CXCL10 CXCL1 RRM2 RSAD2 ARSF CD274 TMPRSS11D LCN2

Column: BJD-185-585-s002.xlsx-Sheet1_2-SYMBOL_other
Genes (5): XDH SERPINB3 OAS1 DENND2D KYNU

Column: BJD-185-585-s002.xlsx-Sheet1_2-ENSEMBL_other
Genes (6): XDH KYNU SERPINB3 OAS1 ZC3H12A DENND2D

Column: BJD-185-585-s003.xlsx-Sheet1-Target
Caption: amplification of cDNA by quantitative real‐time PCR using Taqman® Gene Expression Assays (see Table **S1**)  Table S1 Probes and primers used in quantitative polymerase chain reaction‐based gene expression analysis  Click here for additional data file
Genes (20): LCN2 IL17C RPLP0 IL17RB CXCL8 KRT16 IL17B ACTB SPRR2F AKR1B10 IL17RA IL17D IL17RD IL17A GAPDH IL17RC PPIA IL17RE S100A7A IL25
